Paper: PMC10135252
Source: Rummagene, which extracts columns of genes from supplementary tables. Genes are given as human symbols even where the study used another organism, and not in the table's order.

Column: animals-13-01401.nxml--Gene
Caption: gene was calculated using the 2−∆∆Ct method. The primer sequences used are provided in **Table 1**  Fluorescence quantitative PCR gene primer listGAPDHNF-κBGSH-PX1SOD1SOD2SGLT1GLUT2
Genes (5): GAPDH, SLC2A2, SLC5A1, SOD1, SOD2
